Paper: PMC4932678
Source: Rummagene, which extracts columns of genes from supplementary tables. Genes are given as human symbols even where the study used another organism, and not in the table's order.

Column: 12885_2016_Article_2453.nxml--GENES
Caption: target genes were initially validated in prostate epithelial cells with basal cell features. The EP**1**  RNA-seq quantification of transcripts in cell lines with or without the androgen agonist R1881EP156TARKLK3TMPRSS2NKX3-1KLK2FKBP5TP63MYC
Genes (8): TP63, NKX3-1, FKBP5, MYC, KLK3, AR, TMPRSS2, KLK2
